Paper: PMC10730185
Gene lists read by software from the paper's tables and supplementary files (Rummagene). Names were converted to human gene symbols, whatever the organism studied; row order is not kept.

Column: KEPI_A_2293412_SM3302.xlsx-Table_S1-Table_S1_Interaction_Terms_from_Regression_Models_Adjusted_for_Multiple_Testing
Caption: Supplementary Tables 2 3 4.xlsx  Click here for additional data file
Genes (6): SGCE, PLAGL1, WDR20, PEG3, NNAT, IGF2
